Paper: PMC10635988
Source: Rummagene, which extracts columns of genes from supplementary tables. Genes are given as human symbols even where the study used another organism, and not in the table's order.

Column: 11033_2023_8756_MOESM2_ESM.docx-0-Primers; 11033_2023_8756_MOESM1_ESM.docx-0-Primers
Caption: Supplementary Material 2
Genes (5): FTH1 FTL GAPDH GPX4 TFRC
